Paper: PMC4494918
Source: Rummagene, which extracts columns of genes from supplementary tables. Genes are given as human symbols even where the study used another organism, and not in the table's order.

Column: oncotarget-06-11994-s001.pdf-3-RPLP0
Caption: cell lines, the functionality of this expression has yet to be established [34, 35] (**Supplementary table S1**)
Genes (12): TWIST1, SNAI1, VIM, PPIA, ZEB1, FGFR2, FGFR1, ZEB2, FGFR4, FGFR3, RPLP0, SNAI2

Column: oncotarget-06-11994-s001.pdf-5-gene
Caption: cell lines, the functionality of this expression has yet to be established [34, 35] (**Supplementary table S1**)
Genes (7): VIM, CDH2, FN1, CTNNB1, CDH3, CD44, CDH1

Column: oncotarget-06-11994.pdf-6-Unnamed_0
Genes (5): FGFR3, FGFR1, FGFR4, PPIA, FGFR2
